Paper: PMC5963106
Gene lists read by software from the paper's tables and supplementary files (Rummagene). Names were converted to human gene symbols, whatever the organism studied; row order is not kept.

Column: 13104_2018_3441_MOESM6_ESM.xlsx-Sheet1-Expression_profiles_of_genes_of_abnormal_angiogenesis_signalling_pathway
Caption: gene expression data are given in Additional file 5: Table S4 and Additional file **6**  Additional file 6: Table S5. Expression profiles of genes of abnormal angiogenesis signalling pathway
Genes (12): HDGF UBC PPP1R12A UBA52 BIRC2 RPS27A UBB NAA10 HIF1A NAA50 FBXO7 HTRA1

Column: 13104_2018_3441_MOESM5_ESM.xlsx-Sheet1-Expression_profiles_of_genes_of_classic_angiogenesis_signalling_pathway
Caption: by STRING database (Fig. 3b). Meta-analysis gene expression data are given in Additional file **5**  Additional file 5: Table S4. Expression profiles of genes of classic angiogenesis signalling pathway
Genes (13): NRP2 TEK KDR VEGFA PIGF ANGPT2 NRP1 FLT1 VEGFB ANGPT1 VEGFC FLT4 VEGFD
